Gene lists read by software from the paper's tables and supplementary files (Rummagene). Names were converted to human gene symbols, whatever the organism studied; row order is not kept.

Genes (9): AGXT CHIT1 FAH GGH PGM2 RPIA RPS6 SPR UAP1
Column: 41598_2017_10475_MOESM6_ESM.xls-Sheet1-Table_S6_The_primer_sequences_of_the_selected_genes_for_real-time_quantitative_PCR
Caption: Dataset 6

Paper: PMC5585345
